Paper: PMC7348282
Source: Rummagene, which extracts columns of genes from supplementary tables. Genes are given as human symbols even where the study used another organism, and not in the table's order.

Column: cjh-39-10-807.nxml--基因
Caption: 1．高通量二代测序结果：应用二代高通量测序筛查遗传性疾病和与血小板功能疾病相关的近600种基因（海斯特医学检验公司），其中包括αⅡbβ3基因、PTGS1基因、TBXA2R基因、GPⅠb基因、Kindlin-3基因、P2RY12基因等，共发现以下8种基因变异（**表1**  二代测序结果RASGRP2C7CTNSPPOXPRF1RFXANKRPL32VHL
Genes (8): C7, CTNS, PPOX, PRF1, RASGRP2, RFXANK, RPL32, VHL
